Paper: PMC8790429
Gene lists read by software from the paper's tables and supplementary files (Rummagene). Names were converted to human gene symbols, whatever the organism studied; row order is not kept.

Column: WJGO-14-90.nxml--Unnamed_2
Caption: as epigenetic liquid biopsy, some of which have already shown favorable clinical utility (Table **4**)  Examples of biomarkers in gastric cancerRUNX3MLH1RASSF1AMGMTANOS1RPRMLCTD-2510F5.4lncRNA-GC1mesothelinMiR-379-5pMiR-410-3pS100A9Notch1/2/3/4KAT2A
Genes (12): NR2F2, HMGB1, COL1A1, AKT3, TP53INP1, PAK4, BATF2, FOXD1, NOTCH1, UVRAG, TIPE3, SIRT1
